Source: Rummagene, which extracts columns of genes from supplementary tables. Genes are given as human symbols even where the study used another organism, and not in the table's order.

Genes (183): AADAT AASS ABAT ABCA6 ABCB11 ABCB4 ABCG8 ACAA2 ACACB ACADL ACADM ACAT1 ACMSD ACOX2 ACSL1 ACSM2A ACSM2B ACSM5 ADH1B ADH1C ADH4 ADRA1A AGXT2 AKR7A3 ALDH2 ALDH6A1 ALDH8A1 ALDOB ANLN APOA5 APOF AQP9 AR ASPDH ASPM BCKDHB BHMT C1S C6 C8A C8B CCNA2 CCNB2 CDC6 CDK1 CDKN3 CENPF CENPK CFHR3 CFHR4 CKAP2L CRYL1 CTH CYP1A2 CYP2A13 CYP2A6 CYP2A7 CYP2B6 CYP2C8 CYP2C9 CYP2J2 CYP39A1 CYP3A4 CYP3A43 CYP4A11 CYP4A22 CYP4F2 CYP8B1 DAO DCXR DEPDC7 DHRS1 DLGAP5 DMGDH DPYS DTL ECM2 ECT2 EHHADH EPHX2 ETFDH ETNPPL EXO1 F11 F8 FANCI FBP1 FLVCR1 FMO3 GAS2L3 GBA3 GFRA1 GLS2 GLYAT GMNN GNE GNMT GOT2 GPC3 GPD1 GPHN GSTZ1 GYS2 HAAO HAO1 HAO2 HEATR1 HELLS HGD HMGCL HPR HSD11B1 HSD17B6 INSIG1 ITIH1 KIF11 KIF14 KIF18A KIF20A KIF23 KNTC1 KPNA2 LDHD LPA LRRC1 MASP1 MASP2 MCM3 MELK MKI67 MOGAT2 MTHFD1 N4BP2L1 NAT1 NAT2 NCAPG NDC80 NDRG2 NEK2 NR1I2 NR1I3 NUF2 NUP155 NUSAP1 OTC PBLD PCK1 PCK2 PFKFB1 PLG PON3 PRC1 PRIM1 PROZ PXMP2 RACGAP1 RBP5 RDH16 RFC4 RGN SCP2 SEC14L2 SERPINC1 SLC10A1 SLC16A2 SLC1A2 SLC22A1 SLC27A5 SLC35D1 SRD5A1 STIL SUCO SULT2A1 TAF1A TARBP1 TAT TLCD4 TM6SF2 TOP2A TPX2 TTC13 UBE2T ZBTB41
Column: medi-102-e36536-s002.xlsx-SVM-RFE-FeatureName; medi-102-e36536-s004.xlsx-importance-Unnamed_0; medi-102-e36536-s003.xlsx-新建_文本文档-Intercept

Paper: PMC10727608
